Paper: PMC3258366
Gene lists read by software from the paper's tables and supplementary files (Rummagene). Names were converted to human gene symbols, whatever the organism studied; row order is not kept.

Column: 1471-2164-12-571-S3.DOC-0-Symbol
Caption: differentially expressed genes using the IPA program. Of various assay settings, the simplest settings (**3**)  Additional file 3List of focus molecules in gene networks. Gene symbols and GenBank accession numbers were displayed for the illustrations of network analysis. Only focus molecules, which were elected as differentially expressed genes from microarray analysis, include GenBank accession numbers, while accession numbers for reference molecules were not shown in the table  Click here for file
Genes (29): PRIM2, ATP1B1, POLD3, RAD51, RAD17, NBN, RFC3, MT2A, MTF1, ABCC6, DMAC2L, RAD54B, CCNG1, RFC2, TFAP2B, TIPIN, DNAH8, ARHGEF4, SLC19A1, E2F1, RAD54L, EVL, MED17, KATNA1, RFC4, BRCA1, BARD1, RAD52, FEN1

Column: 1471-2164-12-571-S3.DOC-1-Symbol
Genes (27): SNCG, ORC2, NASP, PSME3, ORC1, TYMS, TMEM126A, APC, PARP4, KIF23, MCM6, MCM5, CEP55, SMARCA2, PRC1, GMNN, SFRP1, MCM2, PLK1, CASP3, TRIB2, AATF, TK1, TPX2, ORC6, COL11A1, MCM3

Column: 1471-2164-12-571-S3.DOC-2-Symbol
Genes (26): EMP1, CAMK4, DLX5, GSTA4, PKIA, DTL, PEPD, IMMP2L, GPX7, GSTO1, CST3, DNER, OMA1, CASP8, GPX8, CTSS, CLSTN1, NTM, COL4A1, GSTT1, PRNP, LSAMP, PBK, LAP3, SMARCA1, CASP2

Column: 1471-2164-12-571-S3.DOC-3-Symbol
Genes (27): NUF2, NDC80, FGFBP1, AQP1, PLS3, HELLS, VIPR2, MEOX2, EZR, EGLN3, SMOX, PTGS2, IL16, KIF11, VIP, SPC25, GTF3A, NFIL3, HES1, EGR1, NRG1, SRC, TP53INP1, TBC1D8, SERPINE2, FOXM1, MELK

Column: 1471-2164-12-571-S3.DOC-4-Symbol; 1471-2164-12-571-S3.DOC-4-Symbol_1
Genes (24): MAP2, RALGAPB, AFAP1, CLDN5, NEO1, SRC, CDH11, CAV2, MARCKSL1, CSRP2, DTX2, KIF3B, NCALD, SGCB, AGRN, SGCD, CSRP1, TJP2, CTNNA2, TRPC1, MTMR2, ZP2, ROR1, MALL

Column: 1471-2164-12-571.nxml--Gene_Symbol; 1471-2164-12-571.pdf-10-Gene_Symbol
Caption: portion (1 μl) was subjected to qPCR under the following conditions: 40 cycles of 9**5**  Primers used for qRT-PCRHMGCRAPCDD1SCXTWIST2CBLN2NDPVIPR2MPZL2MXRA5C1QTNF3EGLN3TMEM116CSTACLEC3BANPEPTHBS2PTGS2LUMNPYFSTchGAPDH
Genes (20): HMGCR, MPZL2, CBLN2, PTGS2, APCDD1, CSTA, LUM, TWIST2, TMEM116, FST, THBS2, VIPR2, C1QTNF3, ANPEP, NPY, NDP, MXRA5, CLEC3B, SCX, EGLN3

Column: 1471-2164-12-571.nxml--Unnamed_1; 1471-2164-12-571.nxml--Up-regulation
Genes (19): TMEM116, CARD11, MAB21L1, CCK, CDKN2B, ST3GAL1, MYH6, SOCS1, TWIST2, OSGIN1, COLEC10, PTGS2, SLC25A4, APCDD1, MANSC1, CTHRC1, EPHA3, VPS13B, PLEK2

Column: 1471-2164-12-571-S1.XLS-Sheet1-GeneSymbol
Caption: To find transcriptional alterations in DF-**1**  Additional file 1List of entire 3876 DE genes before sorting by IPA. The values indicate Log2 fold changes. The Agilent ID, gene symbol, gene name, GenBank accession numbers, chromosomal region, cytoband, GO ID, and oligo sequence on the array were provided  Click here for file
Genes (634): HOXA3, AHCY, TPK1, UBE2V1, SMOX, NOS2, MDK, SLC37A3, ME1, MYOD1, EPHA5, ETV1, LY6E, FZD9, NRG1, ANXA7, AGAP1, TBX18, SERPINI1, ITGB3BP, PIK3CD, CCNG2, TMEM47, PRPS2, CKAP2, SYNPR, ACOT13, RAD51, COL4A1, LSP1, RTN1, TRIB2, FZD1, RAD17, TOP2A, ITSN1, AK4, EGR1, MAFK, VRK1, BABAM2, SOX9, CTNNA2, BUD31, BMAL2, SPTSSB, TRMT5, NIT2, ARL10, ADD3, NCALD, HMGCL, PITX2, COL9A3, CSRP2, TIMM10, MICU2, PXDN, CNOT1, GALNT18, LRRC42, GRB10, ENTPD2, POLD3, RAB23, GLRX5, TK1, SPRED1, HACD3, RXYLT1, DBNDD2, MRPS18A, KATNA1, PLOD2, RAMP1, FGF12, HOXD11, IL16, ZWILCH, NDUFB3, CSTB, RASD1, SNCB, NINJ1, BCAR1, NELFCD, AKAP9, TMLHE, TACC2, PRRG4, DCTD, FAM20C, PBK, CXCL8, PCDH7, KCNMB1, AXIN2, MOXD1, AIF1L, GOT2, TBC1D31, RAD52, CAB39L, ID3, COL11A1, GSTO1, CAMK2A, ZP2, SEC24D, SYNGR1, TDP1, DIO2, HBEGF, ODC1, STMN1, IL33R, IGFBP7, SNF8, CDH11, NLN, SLC30A7, CARD11, SFRP1, CCN4, FBN1, BMP1, CASP2, ST3GAL6, NRAS, TNXB, NEO1, TMBIM1, LRRC3B, PDHA1, MAP2, GOSR1, THBS2, PECAM1, TRPC1, YWHAB, TGFBR1, MRPL13, ITGA4, RAB32, TGFB2, MED17, KIAA0319L, BDNF, SLITRK2, SLC16A3, NRP2, ALAS1, NPY, CPM, SLC19A1, AQP1, CD82, MEOX2, NOCT, NFU1, SNX30, OSGEPL1, KDELR3, ABCB4, SMAD9, TFPI, DYNLRB1, FZD8, SMPDL3B, MYH6, PPP2R3A, GPN1, AP1S3, CHMP4B, CHAF1B, OLIG3, DCN, HOXA11, THBS1, LGALS3, MPZL2, EPHA3, RHOB, NR3C2, PALD1, PHLDB2, KRTAP10-9, FLRT3, NUDT6, ITGB1, LRRCC1, CHCHD4, NDP, ARHGAP28, ZNF521, VIP, MYL4, RFC3, RARB, TMC3, MAB21L1, MYH10, CTHRC1, CEP55, PTCD1, SBDS, SERPINF1, PTER, NDUFC2, CRYAB, EBF3, PDLIM4, CRMP1, PAPSS1, FBLN5, SEMA3D, SOX18, IMMP2L, AKR1D1, WNT5A, GBX2, ZNF507, PPP1R17, FHIT, CADM2, PENK, VPS13B, BMP3, CYB5A, FANCB, LSM8, DLX5, EVL, ARMC7, COL6A1, KMT5B, FRZB, PDCD11, PLAAT1, LAMC2, PAX2, DCLRE1B, MEIS2, AOX1, RGS2, CXCL12, SLC25A15, USPL1, ADAMTS17, VIPR2, LMBR1, NFIB, MYH1, PHB1, LPL, ARHGEF7, RPL39, SOX10, AANAT, PIK3AP1, CD9, ACTR2, MMP16, SGCD, KLF2, HOXB4, PSME3, EGLN3, ADCY5, VLDLR, COLEC10, GPR162, SNRPA1, CCNG1, FERMT2, ARFRP1, BMP2, PLA2R1, CALD1, ANXA1, LSM7, WNT9A, SH3BGRL, RGN, PRNP, NDC80, CHGB, ANPEP, HIF1A, ATP6V1G3, KIF26A, PPP1R3D, PTGS2, OLFM3, PDLIM3, PTTG1, G6PC2, KCNMB4, AGTRAP, RAC3, SLBP, PLA2G4A, MXD4, DHX33, B3GNT2, SLC24A2, CTNS, ASB5, PHTF2, MYCN, BMPER, CPSF4, MYBL2, TFAP2B, ERCC6, UPP2, TGFBI, RAD54B, COL17A1, LRRC17, TNFAIP6, MATN2, MGP, SIRT2, BTD, DERA, TEAD3, GSTT1, AKR1B1, ARAP3, ANKRD49, SEC23IP, TDG, PEX16, MALL, PTP4A1, AKAP12, ARFGAP3, NT5C1B, SGK1, CDC45, NUF2, GCHFR, CLN6, SOD3, PFKM, GLRX, NRSN1, NUP35, WWC1, SRC, REEP1, SMARCA2, PDIA4, EBF1, DEPDC1B, DET1, IFI35, CLSTN1, RDH14, TMT1A, DCX, SELENBP1, ATP1B1, RARRES2, SOCS2, IRX1, MMP23B, HAT1, ADH1C, CXCL14, NTN1, BTG2, UPP1, NT5DC2, CDH13, UNC5C, DARS1, UCP3, NFIL3, GSC, SNX1, FGF2, YIPF3, GCG, SLCO5A1, SESTD1, STAM2, GSTA3, DRC3, SELENON, SERPINE2, RNF126, SPC25, MCM5, GINS1, OASL, PARP4, DDX18, PLEK2, PCBD1, PHLDB1, NTS, KHDRBS3, NEDD9, MCM3, SYNM, BMS1, CERT1, NHERF1, GJC1, OTOA, SLC16A1, BCS1L, AGRN, SEMA3F, FOXG1, HTATIP2, FAH, TSKU, PSMG2, CAV2, CLDN5, ANGPT1, PHKB, TRIM47, NPY5R, PCNA, DECR1, LIMK1, DKK3, COMMD7, COL5A2, CASP8, GEM, METTL4, PLAU, CORO2A, DNAJC17, PDCD5, E2F1, PNRC1, HS6ST2, ZMYM3, CCDC80, NUDT9, UGDH, PIGP, ANAPC5, DUSP4, SEMA4G, USP7, LAMB2, CDKN2A, GHR, SOCS3, ACP6, CD3E, ANXA13, SLC2A10, CHCHD1, RXRG, LUM, RIC3, LRRTM3, CCK, FZD7, NQO2, SYT12, JAM2, MDH1, HELLS, BAG2, PPP1R1C, MRPL46, STRADB, ENO2, TRIM2, IL17RD, TRAF3IP2, ATIC, PPAT, S100A11, GLUL, PRMT7, FBLN1, SLC37A2, SULT1B1, EFNA5, GALNT1, TSHZ2, EPHB1, LMX1B, EMP1, IL23R, TBL3, PMP2, MCM6, COL3A1, WFDC1, ZMYM4, HOXD8, NBN, FN1, NKIRAS2, INHBA, TGM2, PARS2, ALDH2, IL1R1, PYGO1, MTERF3, LONRF3, POSTN, HABP4, PLS3, ERAL1, ST3GAL1, QPCT, PPARA, MAP1A, LHFPL5, ACTN4, PECR, PROX1, PLTP, IRX2, BRCA1, HEPH, PTCHD1, TSN, FGFR2, C1QTNF3, ACE, FBP1, SOX5, NUP93, DIO3, MUSTN1, COLGALT2, CASP3, POP5, LSAMP, OAT, BST1, HACD1, NIP7, BTN1A1, PTPN2, HIVEP2, ADK, AFAP1, BRI3BP, EDEM1, FZD4, CRYBA1, PCF11, SRFBP1, TUSC3, TMEM26, ELMO2, TEAD4, HOXB3, MASP1, DTX2, ROR1, VCAN, ITGA8, SNCG, EPHB6, LHFPL6, PDZRN3, MAPK11, DMAC2L, SLC25A4, TJP2, FGFBP1, HECW1, FILIP1, ORC6, PVALB, MGAT3, IGFBP2, SDK2, EMX2, SPAM1, IFT22, EGFL7, RFC4, P4HA1, HES1, PRPSAP2, SIM1, MSRB1, TYMS, BMP4, PRRG1, FKBP14, ARHGEF17, TCP11, GYPC, SCX, NEGR1, SOCS1, RASSF5, GTF3A, CUBN, ORC2, B3GNT7, SUCLG2, CA5B, FMOD, ACOT8, TNFSF15, HNMT, TARS3, FST, PPP1R3B, ADM, POLR2C, CST3, GSTZ1, TOP3A, FABP7, PDGFC, MAFA, RIF1, RFC2, VDAC1, PKIA, BTG1, POFUT3, NRXN1, TUBB3
